Paper: PMC12372876
Source: Rummagene, which extracts columns of genes from supplementary tables. Genes are given as human symbols even where the study used another organism, and not in the table's order.

Column: AJI-94-e70147-s001.xlsx-Supplementary_Table_S1-Unnamed_1; AJI-94-e70147-s001.xlsx-Supplementary_Table_S2-Supplementary_Table_S2_Assay_limits_for_each_immune_factor_for_each_time_point; AJI-94-e70147-s001.xlsx-Supplementary_Table_S3-Supplementary_Table_S3_Descriptive_statistics
Genes (27): CCL11, CCL17, CCL2, CCL20, CCL3, CCL4, CCL5, CRP, CST3, CXCL1, CXCL10, CXCL11, CXCL13, CXCL5, CXCL9, IGFBP4, IL18, IL1RN, IL4, IL6, LCN2, MB, MMP2, MMP9, MPO, SPP1, VEGFA

Column: AJI-94-e70147-s001.xlsx-Supplementary_Table_S4-Supplementary_Table_S4_Values_associated_with_Figure_S9_Enrollment_Spearman_correlation_p-values_and_Spearman_r-values; AJI-94-e70147-s001.xlsx-Supplementary_Table_S5-Supplementary_Table_S5_Values_associated_with_Figure_S10_Postdelivery_Spearman_correlation_p-values_and_Spearman_r-values; AJI-94-e70147-s001.xlsx-Supplementary_Table_S6-Supplementary_Table_S6_Values_associated_with_Figure_S11_Postpartum_Spearman_correlation_p-values_and_Spearman_r-values
Genes (30): CCL11, CCL17, CCL2, CCL20, CCL3, CCL4, CCL5, CRP, CST3, CXCL1, CXCL10, CXCL11, CXCL13, CXCL5, CXCL9, IGFBP4, IL10, IL15, IL18, IL1RN, IL2, IL4, IL6, LCN2, MB, MMP2, MMP9, MPO, SPP1, VEGFA
